Source: Rummagene, which extracts columns of genes from supplementary tables. Genes are given as human symbols even where the study used another organism, and not in the table's order.

Genes (5): MRC1 VEGFA PECAM1 IL6 CD86
Column: mmc6.docx-1-Protein_Name

Genes (17): ITGB1 CCND1 FN1 CDH5 NOTCH1 PDGFRB MMP2 CXCL8 MMP9 EGFR CDH1 TGFB1 VEGFA ACTA2 ITGA5 GAPDH ICAM1
Column: mmc6.docx-2-Gene_Symbol

Paper: PMC12686653
